Paper: PMC10172315
Source: Rummagene, which extracts columns of genes from supplementary tables. Genes are given as human symbols even where the study used another organism, and not in the table's order.

Column: 41598_2023_34452_MOESM3_ESM.xlsx-Table_2-Supplementary_Table_2_Differential_expression_genes_and_silent_mutations
Caption: with cancer pathogenesis, we selected those with absolute codon optimality scores ≥ 10, yielding 8**2**  Supplementary Table 2
Genes (15): DDX11, DDX20, EMC1, EP400, FANCA, GON4L, MAML2, MAML3, MYO5B, PDIA2, POLRMT, RAI1, TBP, UBC, YY1AP1
